Paper: PMC9136613
Source: Rummagene, which extracts columns of genes from supplementary tables. Genes are given as human symbols even where the study used another organism, and not in the table's order.

Column: mmc2.xlsx-Supplementary_Table_S1A-Unnamed_1
Caption: Multimedia component 2
Genes (94): BBS10 BBS12 CCT2 CCT3 CCT4 CCT5 CCT6A CCT6B CCT7 CCT8 CLPB CRYAA CRYAB DNAJA1 DNAJA2 DNAJA3 DNAJA4 DNAJB1 DNAJB11 DNAJB12 DNAJB13 DNAJB14 DNAJB2 DNAJB4 DNAJB5 DNAJB6 DNAJB7 DNAJB8 DNAJB9 DNAJC1 DNAJC10 DNAJC11 DNAJC12 DNAJC13 DNAJC14 DNAJC15 DNAJC16 DNAJC17 DNAJC18 DNAJC19 DNAJC2 DNAJC21 DNAJC22 DNAJC24 DNAJC25 DNAJC27 DNAJC28 DNAJC3 DNAJC30 DNAJC4 DNAJC5 DNAJC5B DNAJC5G DNAJC6 DNAJC7 DNAJC8 DNAJC9 GAK HSCB HSP90AA1 HSP90AB1 HSP90B1 HSPA12A HSPA12B HSPA13 HSPA14 HSPA1A HSPA1B HSPA1L HSPA2 HSPA4 HSPA4L HSPA5 HSPA6 HSPA8 HSPA9 HSPB1 HSPB2 HSPB3 HSPB6 HSPB7 HSPB8 HSPB9 HSPD1 HSPE1 HSPH1 HYOU1 IFT25 MKKS ODF1 SACS SEC63 TCP1 TRAP1

Column: mmc2.xlsx-Supplementary_Table_S1B-Supplementary_Table_S1B_PRECOG_survival_score_for_HSF1_targets_in_the_OS_dataset_GSE16091
Caption: Multimedia component 2
Genes (40): ABCA7 BAG2 CACYBP CCT2 CCT3 CCT4 CCT7 CCT8 CIAO2B CIAPIN1 CLIC4 HSPA4 HSPA8 IVNS1ABP LDLR LRRC59 MAPK14 MMP11 MMP15 MRPL44 MRPL58 MTDH NCALD NUP93 OAZ1 PGK1 PLA2G6 PPME1 PRMT5 PSMB3 RANGAP1 SF3B2 SLC35F6 SMARCD2 STIP1 TIAL1 TM9SF4 TSLIG3A WNK1 ZNF451

Column: mmc2.xlsx-Supplementary_Table_S1C-Supplementary_Table_S1C_PRECOG_survival_score_for_HSF1_targets_in_the_OS_dataset_GSE21257
Caption: Multimedia component 2
Genes (35): ANTXR1 ATP2C1 B3GALNT2 B4GALT1 BAG2 CACNB2 CARS1 CCT3 CCT6A CCT7 CCT8 CDC73 CLIC4 GOT1 GTF3C3 HSPA4 HSPA8 HSPB1 ITGB1BP1 KIF21A KPNA1 LRRC59 MBD4 MRPL44 MTDH PLA2G6 PMPCA PPME1 SRP68 ST7L TCP1 TIAL1 TIMM21 TSLIG3A ZNF451
